Paper: PMC12622633
Gene lists read by software from the paper's tables and supplementary files (Rummagene). Names were converted to human gene symbols, whatever the organism studied; row order is not kept.

Column: medi-104-e45921-s001.xlsx-Table_S2-Unnamed_2
Genes (42): RALGDS SMAD3 HLA-C PROC MAFF PTPRR VAV2 ZFPM1 CACNG5 CENPP SLC19A2 VWF CCDC181 BIRC6 CYP4V2 F2 GDF5 SPATA33 MEF2D STX1B MYT1 MADD UBASH3B CSTPP1 BAIAP2L2 SLC12A8 SACK1C ADAMTSL2 TC2N AP1M2 P2RY6 BTNL2 ADAMTS13 XXYLT1 CYP27C1 SMAD6 NR1H3 PLA2G6 F11 LY6G5C ZNF668 DPEP1

Column: medi-104-e45921-s001.xlsx-Table_S3-Unnamed_2
Genes (11): EVI5 FGA MAMSTR SLC19A2 CCDC181 RASIP1 FGF21 SACK1C HOXB1 IZUMO1 FUT2

Column: medi-104-e45921-s001.xlsx-Table_S4-Table_S4_Summary_data-level_Mendelian_randomization_analysis_for_association_between_gene_expression_and_Venous_thromboembolism_in_discovery_stage
Genes (38): ZNF787 PROCR IPPK TCTN3 MAFF CLNS1A CD5 RALY DYNLRB1 HLA-DRA CEP68 CRIM1 PIGU ACSS2 MFN2 KIAA2013 PLA2G6 MIIP ZNF276 CC2D2B CD6 VAV2 SETD1A SURF4 MGAT3 CEP250 CFAP251 MARS2 UNC13D ENTPD1 RSF1 ITGA4 SPATA33 ATP13A2 IWS1 PSMD9 ERCC3 PLOD1

Column: medi-104-e45921-s001.xlsx-Table_S5-Table_S5_Summary_data-level_Mendelian_randomization_analysis_for_association_between_gene_expression_and_Venous_thromboembolism_in_replicated_stage
Genes (5): PROCR RASIP1 MYH7B NTN5 ACSS2

Column: medi-104-e45921-s001.xlsx-Table_S6-Table_S6_Summary_data-level_Mendelian_randomization_analysis_for_association_between_gene_encoded_protein_and_Venous_thromboembolism
Genes (18): TIMD4 SYK ASPN LRP12 CACYBP KNG1 SERPINE2 LTBP4 OGN PLEK SERPING1 NCR3 ANGPT1 PROC PLCG2 MFAP2 F10 GP6

Column: medi-104-e45921-s001.xlsx-Table_S7-Table_S7_Summary_data-level_Mendelian_randomization_analysis_for_association_between_gene_encoded_protein_and_Venous_thromboembolism
Genes (8): PLCG2 APOL3 F11 VWF ANGPT1 F5 ADIPOQ LRP4
